Paper: PMC11785930
Gene lists read by software from the paper's tables and supplementary files (Rummagene). Names were converted to human gene symbols, whatever the organism studied; row order is not kept.

Column: jci-135-177375-s218.xlsx-Figure_4J-Unnamed_0
Genes (9): ANXA5, CMPK2, EHD3, FAS, GBP2, ISG15, PLAC8, RIGI, STAT1
